Paper: PMC11084093
Source: Rummagene, which extracts columns of genes from supplementary tables. Genes are given as human symbols even where the study used another organism, and not in the table's order.

Column: 11658_2024_584_MOESM1_ESM.pdf-0-LSECs; 11658_2024_584_MOESM1_ESM.pdf-2-Unnamed_0
Genes (57): ACO2, ALDOA, ALDOC, CS, CYC1, ENO1, FH, GAPDH, GPI, HK1, IDH3A, IDH3B, IDH3G, LDHA, LDHB, NDUFA10, NDUFA12, NDUFA13, NDUFA2, NDUFA5, NDUFA6, NDUFA7, NDUFA8, NDUFA9, NDUFB10, NDUFB3, NDUFB4, NDUFB9, NDUFC2, NDUFS1, NDUFS2, NDUFS3, NDUFS4, NDUFS5, NDUFS6, NDUFS8, NDUFV1, NDUFV2, OGDH, PFKL, PFKM, PFKP, PGAM1, PGK1, PKM, SDHA, SDHB, SUCLA2, SUCLG1, SUCLG2, TPI1, UQCR10, UQCRC1, UQCRC2, UQCRFS1, UQCRH, UQCRQ

Column: 11658_2024_584_MOESM1_ESM.pdf-1-UQCRB
Genes (47): ACAA2, ACADL, ACADM, ACADS, ACADSB, ACADVL, ACOX1, ACOX3, ATP5F1A, ATP5F1B, ATP5F1C, ATP5F1D, ATP5IF1, ATP5PB, CAT, COX4I1, COX5A, COX5B, COX6B1, COX6C, COX7A2, COX7C, COXFA4, CPT2, ECH1, ECHS1, EHHADH, ETFA, ETFB, ETFDH, GLS, GLUD1, GOT1, GOT2, HADH, HADHA, HADHB, HSD17B4, MDH1, MDH2, MT-CO2, PC, PDHA1, PDHB, SLC25A11, SLC25A12, SLC25A20
